Paper: PMC6165111
Gene lists read by software from the paper's tables and supplementary files (Rummagene). Names were converted to human gene symbols, whatever the organism studied; row order is not kept.

Column: biomolecules-08-00059.nxml--Corresponding_Chemokine_Receptors
Caption: CCL5-associated gene-sets were upregulated 28 days post-AA in contrast to one downregulated gene set (**Table 3**)  Differentially regulated gene sets associated with differentially regulated individual chemokine and chemokine receptor genes in the distal colon 28 days post-AADifferentially Regulated Chemokine GeneCCL5CCL17CCL20CXCL11DIFFERENTIALLY REGULATED CHEMOKINE RECEPTOR GENECCR10
Genes (16): CCR2, XCR1, CCR6, CXCR2, CX3CR1, CCR4, CCR5, CCR9, CCR7, CCR10, CXCR3, CCR3, CCR1, CXCR4, CCR8, CXCR5
